Paper: PMC4451995
Gene lists read by software from the paper's tables and supplementary files (Rummagene). Names were converted to human gene symbols, whatever the organism studied; row order is not kept.

Column: IJE2015-282375.nxml--Gene_of_interest
Caption: agouti-gene-related peptide (AgRP), and the anorexigenic proopiomelanocortin (POMC) in FGF21-dosed mice. As seen in **Table 3**  FGF21-induced effects on genes for hypothalamic neuropeptidesAgRPPOMCCARTNPYMCHOrexinLEPR
Genes (5): CARTPT LEPR NPY PMCH POMC
